Paper: PMC12356745 (part 3 of 8)
Source: Rummagene, which extracts columns of genes from supplementary tables. Genes are given as human symbols even where the study used another organism, and not in the table's order.

Column: 12015_2025_10896_MOESM2_ESM.pdf-138-CLIC1; 12015_2025_10896_MOESM2_ESM.pdf-587-ENSG00000213719
Genes (43): AGER AGPAT1 ATF6B BTNL2 C2 C4A C4B CFB CYP21A2 DXO EGFL8 EHMT2 FKBPL GPSM3 HLA-DOB HLA-DQA1 HLA-DQA2 HLA-DQB1 HLA-DQB2 HLA-DRA HLA-DRB1 HLA-DRB5 HSPA1A HSPA1B HSPA1L LSM2 MSH5 NELFE NEU1 NOTCH4 PBX2 PPT2 PRRT1 RNF5 SAPCD1 SKIC2 SLC44A4 TNXB TSBP1 VARS1 VWA7 WHR1 ZBTB12

Column: 12015_2025_10896_MOESM2_ESM.pdf-139-gene_ENSG000; 12015_2025_10896_MOESM2_ESM.pdf-588-ENSG00000250264
Genes (45): B3GALT4 BAK1 BRD2 COL11A2 CUTA DAXX GRM4 HLA-DMA HLA-DMB HLA-DOA HLA-DPA1 HLA-DPB1 HMGA1 HSD17B8 ILRUN IP6K3 ITPR3 KIFC1 LEMD2 MLN NUDT3 PACSIN1 PFDN6 PHF1 PSMB8 PSMB9 RGL2 RING1 RPS10 RPS10-NUDT3 RPS18 RXRB SLC39A7 SMIM29 SMIM40 SPDEF SYNGAP1 TAP1 TAP2 TAPBP UQCC2 VPS52 WDR46 ZBTB22 ZBTB9

Column: 12015_2025_10896_MOESM2_ESM.pdf-140-SNRPC; 12015_2025_10896_MOESM2_ESM.pdf-589-ENSG00000124562
Genes (46): ANKS1A ARMC12 BLTP3A BNIP5 BRPF3 C6orf89 CCDC167 CDKN1A CLPS CLPSL1 CLPSL2 CMTR1 CPNE5 DEF6 ETV7 FANCE FGD2 FKBP5 KCTD20 LHFPL5 MAPK13 MAPK14 MDGA1 MTCH1 PI16 PIM1 PNPLA1 PPARD PPIL1 PXT1 RAB44 RNF8 RPL10A SCUBE3 SLC26A8 SRPK1 SRSF3 STK38 TAF11 TBC1D22B TCP11 TEAD3 TMEM217 TMEM217B TULP1 ZNF76

Column: 12015_2025_10896_MOESM2_ESM.pdf-141-ZFAND3
Genes (41): APOBEC2 BTBD9 BYSL C6orf132 CCND3 CIMIP3 DAAM2 DNAH8 FOXP4 FRS3 GLO1 GLP1R GUCA1A GUCA1B KCNK16 KCNK17 KCNK5 KIF6 LRFN2 MDFI MED20 MOCS1 MRPS10 NCR2 NFYA OARD1 PGC PRICKLE4 SAYSD1 TAF8 TFEB TOMM6 TREM1 TREM2 TREML1 TREML2 TREML4 TRERF1 TSPO2 UNC5CL USP49

Column: 12015_2025_10896_MOESM2_ESM.pdf-142-UBR2; 12015_2025_10896_MOESM2_ESM.pdf-591-ENSG00000024048
Genes (46): ABCC10 BICRAL CAPN11 CNPY3 CRIP3 CUL7 CUL9 DLK2 DNPH1 GNMT GTPBP2 HSP90AB1 KLC4 KLHDC3 LRRC73 MAD2L1BP MEA1 MRPL14 MRPL2 MRPS18A MYMX NFKBIE PEX39 PEX6 POLH POLR1C PPP2R5D PRPH2 PTCRA PTK7 RPL7L1 RRP36 RSPH9 SLC22A7 SLC29A1 SLC35B2 SRF TBCC TJAP1 TMEM151B TMEM63B TTBK1 VEGFA XPO5 YIPF3 ZNF318

Column: 12015_2025_10896_MOESM2_ESM.pdf-143-gene_ENSG000; 12015_2025_10896_MOESM2_ESM.pdf-592-ENSG00000272442
Genes (45): AARS2 ADGRF1 ADGRF4 ADGRF5 ANKRD66 C6orf141 CD2AP CDC5L CENPQ CLIC5 CRISP1 CRISP2 CRISP3 CYP39A1 DEFB110 DEFB112 DEFB113 DEFB114 DRC5 EFHC1 ENPP4 ENPP5 GLYATL3 IL17A IL17F MCM3 MEP1A MMUT OPN5 PAQR8 PGK2 PKHD1 PLA2G7 PTCHD4 RCAN2 RHAG RUNX2 SLC25A27 SPATS1 SUPT3H TDRD6 TFAP2B TFAP2D TNFRSF21 TRAM2

Column: 12015_2025_10896_MOESM2_ESM.pdf-144-TMEM14A
Genes (43): ADGRB3 B3GAT2 BAG2 BEND6 BMP5 CILK1 COL19A1 COL21A1 COL9A1 DST ELOVL5 EYS FAM135A FBXO9 FKBP1C GCLC GCM1 GFRAL GSTA1 GSTA2 GSTA3 GSTA4 GSTA5 HCRTR2 HMGCLL1 KHDRBS2 KIAA1586 KLHL31 LGSN LMBRD1 LRRC1 MLIP OGFRL1 PHF3 PRIM2 PTP4A1 RAB23 SACK1B SDHAF4 SMAP1 TINAG ZC3H11C ZNF451

Column: 12015_2025_10896_MOESM2_ESM.pdf-145-gene_ENSG000; 12015_2025_10896_MOESM2_ESM.pdf-594-ENSG00000279289
Genes (43): BCKDHB CD109 CDC50A CGAS COL12A1 COX7A2 CYB5R4 DDX43 DOP1A DPPA5 EEF1A1 ELOVL4 FILIP1 HMGN3 HTR1B IBTK IMPG1 IRAK1BP1 KCNQ5 KHDC1 KHDC1L KHDC3L LCA5 ME1 MEI4 MRAP2 MTO1 MYO6 OOEP PGM3 PHIP PRSS35 RIMS1 RIPPLY2 RWDD2A SENP6 SH3BGRL2 SLC17A5 SNAP91 TENT5A TPBG TTK UBE3D

Column: 12015_2025_10896_MOESM2_ESM.pdf-146-CEP162; 12015_2025_10896_MOESM2_ESM.pdf-595-ENSG00000135315
Genes (39): AKIRIN2 ANKRD6 BACH2 C6orf163 CASP8AP2 CFAP206 CGA CNR1 EPHA7 FHL5 FUT9 GABRR1 GABRR2 GJA10 GJB7 GPR63 HTR1E LYRM2 MANEA MAP3K7 MDN1 NDUFAF4 NT5E ORC3 PM20D2 PNRC1 RARS2 RNGTT RRAGD SLC35A1 SMIM8 SNX14 SPACA1 SRSF12 SYNCRIP TBX18 UBE2J1 UFL1 ZNF292

Column: 12015_2025_10896_MOESM2_ESM.pdf-147-KLHL32; 12015_2025_10896_MOESM2_ESM.pdf-596-ENSG00000186231
Genes (43): AFG1L ARMC2 ASCC3 ATG5 BEND3 CCNC CD164 CD24 CEP57L1 COQ3 CRYBG1 FAXC FBXL4 FOXO3 GRIK2 HACE1 LIN28B MCHR2 MICAL1 MMS22L MTRES1 NR2E1 OSTM1 PDSS2 PNISR POPDC1 POPDC3 POU3F2 PPIL6 PRDM1 PRDM13 PREP QRSL1 RTN4IP1 SCML4 SEC63 SESN1 SIM1 SMPD2 SNX3 SOBP USP45 ZBTB24

Column: 12015_2025_10896_MOESM2_ESM.pdf-148-AK9; 12015_2025_10896_MOESM2_ESM.pdf-597-ENSG00000155085
Genes (44): AMD1 CALHM4 CALHM5 CALHM6 CCN6 CDC40 CDK19 COL10A1 DCBLD1 DDO DSE FAM162B FAM229B FIG4 FRK FYN GPR6 GPRC6A GTF3C6 HDAC2 HS3ST5 KPNA5 LAMA4 MARCKS METTL24 NT5DC1 REV3L RFPL4B RFX6 ROS1 RPF2 RSPH4A RWDD1 SLC16A10 SLC22A16 SLC60A2 TRAF3IP2 TRAPPC3L TSPYL1 TSPYL4 TUBE1 VGLL2 WASF1 ZUP1

Column: 12015_2025_10896_MOESM2_ESM.pdf-149-GOPC; 12015_2025_10896_MOESM2_ESM.pdf-598-ENSG00000047932
Genes (44): AKAP7 ARG1 ARHGAP18 ASF1A C6orf58 CENPW CEP85L CLVS2 ECHDC1 EPB41L2 FABP7 FAM184A GJA1 HDDC2 HEY2 HINT3 HSF2 KIAA0408 L3MBTL3 LAMA2 MAN1A1 MCM9 MTCL3 NCOA7 NKAIN2 NUS1 PKIB PLN PTPRK RNF146 RNF217 RSPO3 SAMD3 SERINC1 SLC35F1 SMLR1 SMPDL3A TBC1D32 THEMIS TMEM200A TMEM244 TPD52L1 TRDN TRMT11

Column: 12015_2025_10896_MOESM2_ESM.pdf-150-MED23
Genes (44): AHI1 ALDH8A1 ARFGEF3 BCLAF1 CCN2 CTAGE9 ENPP1 ENPP3 EYA4 HBS1L HEBP2 IFNGR1 IL20RA IL22RA2 MAP3K5 MAP7 MOXD1 MTFR2 MYB NHSL1 OLIG3 OR2A4 PBOV1 PDE7B PERP PEX7 RPS12 SGK1 SLC18B1 SLC2A12 SLC35D3 SMIM28 STX7 TAAR1 TAAR2 TAAR5 TAAR6 TAAR8 TAAR9 TBPL1 TCF21 TNFAIP3 VNN1 VNN2

Column: 12015_2025_10896_MOESM2_ESM.pdf-151-CCDC28A; 12015_2025_10896_MOESM2_ESM.pdf-600-ENSG00000024862
Genes (43): ABRACL ADAT2 ADGB ADGRG6 AIG1 CITED2 ECT2L EPM2A FBXO30 FUCA2 GINM1 GJE1 GRM1 HECA HIVEP2 KATNA1 LATS1 LRP11 LTV1 NMBR NUP43 PCMT1 PEX3 PHACTR2 PLAGL1 PPIL4 RAB32 RAET1E REPS1 SAMD5 SASH1 SF3B5 SHPRH STX11 STXBP5 SUMO4 TAB2 TXLNB UST UTRN VTA1 ZC2HC1B ZC3H12D

Column: 12015_2025_10896_MOESM2_ESM.pdf-152-RAET1G; 12015_2025_10896_MOESM2_ESM.pdf-601-ENSG00000203722
Genes (46): ACAT2 AKAP12 ARID1B CCDC170 CLDN20 CNKSR3 DCPH1 DYNLT1 ESR1 EZR FBXO5 FNDC1 GTF2H5 IPCEF1 IYD MTHFD1L MTRF1L MYCT1 NOX3 OPRM1 PLEKHG1 PPP1R14C RAET1L RGS17 RMND1 RSPH3 SCAF8 SERAC1 SNX9 SOD2 SYNE1 SYNJ2 SYTL3 TAGAP TFB1M TIAM2 TMEM181 TMEM242 TULP4 ULBP1 ULBP2 ULBP3 VIP WTAP ZBTB2 ZDHHC14

Column: 12015_2025_10896_MOESM2_ESM.pdf-153-TCP1; 12015_2025_10896_MOESM2_ESM.pdf-602-ENSG00000120438
Genes (41): AFDN AGPAT4 C6orf118 C6orf120 CCR6 CEP43 DACT2 DLL1 DYNLT2 ERMARD FAM120B FRMD1 GPR31 IGF2R KIF25 LPA MAP3K4 MAS1 MPC1 MRPL18 PACRG PDE10A PHF10 PLG PNLDC1 PRKN PRR18 QKI RAMACL RNASET2 RPS6KA2 SFT2D1 SLC22A1 SLC22A2 SLC22A3 SMOC2 TBXT THBS2 TTLL2 UNC93A WDR27

Column: 12015_2025_10896_MOESM2_ESM.pdf-154-PSMB1; 12015_2025_10896_MOESM2_ESM.pdf-603-ENSG00000008018
Genes (45): ADAP1 AMZ1 AP5Z1 BRAT1 CARD11 CHLSN CHST12 COX19 CYP2W1 DNAAF5 EIF3B ELFN1 FAM20C FOXK1 FOXL3 GET4 GNA12 GPER1 GPR146 GRIFIN INTS1 IQCE LFNG MAD1L1 MAFK MICALL2 MMD2 MRM2 NUDT1 PAPOLB PDCD2 PDGFA PRKAR1B PSMG3 RADIL RBAK RBAK-RBAKDN SDK1 SNX8 SUN1 TBP TMEM184A TTYH3 UNCX ZFAND2A

Column: 12015_2025_10896_MOESM2_ESM.pdf-155-WIPI2
Genes (46): ACTB AGMO AIMP2 ANKRD61 ARL4A C1GALT1 CCZ1 CCZ1B COL28A1 COXFA4 CYTH3 DAGLB DGKB EIF2AK1 ETV1 FAM220A FBXL18 FSCN1 GLCCI1 GRID2IP ICA1 INTS15 KDELR2 MIOS NXPH1 OCM PHF14 PMS2 RAC1 RNF216 RPA3 RSPH10B RSPH10B2 SCIN SLC29A4 SMIM10L3 THSD7A TMEM106B TNRC18 UMAD1 USP42 VWDE ZDHHC4 ZNF12 ZNF316 ZNF853

Column: 12015_2025_10896_MOESM2_ESM.pdf-156-MEOX2; 12015_2025_10896_MOESM2_ESM.pdf-605-ENSG00000106511
Genes (44): ABCB5 AGR2 AGR3 AHR ANKMY2 BZW2 CCDC126 CDCA7L CRPPA CYCS DNAH11 FAM221A FERD3L GPNMB GSDME HDAC9 HYCC1 IGF2BP3 IL6 ITGB8 KLHL7 LRRC72 MACC1 MALSU1 NPVF NPY NUP42 OSBPL3 PALS2 POLR1F PRPS1L1 RAPGEF5 SNX13 SOSTDC1 SP4 SP8 SPMIP4 STEAP1B STK31 TMEM196 TOMM7 TRA2A TSPAN13 TWIST1

Column: 12015_2025_10896_MOESM2_ESM.pdf-157-NFE2L3; 12015_2025_10896_MOESM2_ESM.pdf-606-ENSG00000050344
Genes (39): ADCYAP1R1 AQP1 CBX3 CHN2 CPVL CREB5 CRHR2 EVX1 FKBP14 GARS1 GGCT GHRHR HIBADH HNRNPA2B1 HOXA1 HOXA10 HOXA11 HOXA13 HOXA2 HOXA3 HOXA4 HOXA5 HOXA6 HOXA7 HOXA9 INMT JAZF1 MINDY4 MTURN NOD1 PLEKHA8 PRR15 SCRN1 SKAP2 SNX10 TAX1BP1 TRIL WIPF3 ZNRF2

Column: 12015_2025_10896_MOESM2_ESM.pdf-158-NEUROD6; 12015_2025_10896_MOESM2_ESM.pdf-607-ENSG00000164600
Genes (30): AMPH ANLN AOAH AVL9 BBS9 BMPER DPY19L1 EEPD1 ELMO1 EPDR1 FKBP9 GPR141 HERPUD2 ITPRID1 KBTBD2 LSM5 MATCAP2 NME8 NPSR1 NT5C3A PDE1C POU6F2 PPP1R17 RP9 SEPTIN7 SFRP4 STARD3NL TARP TBX20 VPS41

Column: 12015_2025_10896_MOESM2_ESM.pdf-159-YAE1
Genes (44): ADCY1 AEBP1 BLVRA C7orf25 CAMK2B CCM2 CDK13 COA1 DBNL DDX56 FASTKD4 GCK GLI3 H2AZ2 HECW1 IGFBP1 IGFBP3 INHBA MPLKIP MRPL32 MRPS24 MYL7 MYO1G NACAD NPC1L1 NUDCD3 OGDH PGAM2 POLD2 POLM PPIA PSMA2 PURB RALA RAMP3 SPDYE1 STK17A SUGCT SYSRN TMED4 UBE2D4 URGCP YKT6 ZMIZ2

Column: 12015_2025_10896_MOESM2_ESM.pdf-160-TNS3
Genes (43): ABCA13 C7orf57 CCT6A CDC14C CHCHD2 COBL DDC EGFR FIGNL1 GRB10 HUS1 IKZF1 LANCL2 MRPS17 NIPSNAP2 NUPR2 PHKG1 PKD1L1 POM121L12 PSPH SEC61G SEPTIN14 SPMIP7 SUMF2 SUN3 UPP1 VOPP1 VSTM2A VWC2 ZNF107 ZNF117 ZNF138 ZNF273 ZNF479 ZNF679 ZNF680 ZNF713 ZNF716 ZNF722 ZNF727 ZNF735 ZNF736 ZPBP

Column: 12015_2025_10896_MOESM2_ESM.pdf-161-ERV3-1; 12015_2025_10896_MOESM2_ESM.pdf-610-ENSG00000213462
Genes (44): ABHD11 ASL AUTS2 BAZ1B BCL7B BUD23 CALN1 CLDN3 CLDN4 CRCP DNAJC30 EIF4H ELN FKBP6 FZD9 GALNT17 GUSB KCTD7 LAT2 LIMK1 METTL27 MLXIPL NSUN5 POM121 RABGEF1 RFC2 SBDS SPDYE10 SPDYE11 SPDYE21 SPDYE8 SPDYE9 STX1A TBL2 TMEM248 TMEM270 TPST1 TRIM50 TRIM74 TYW1 TYW1B VKORC1L1 VPS37D ZNF92

Column: 12015_2025_10896_MOESM2_ESM.pdf-162-CLIP2; 12015_2025_10896_MOESM2_ESM.pdf-611-ENSG00000106665
Genes (41): CASTOR2 CCDC146 CCL24 CCL26 DTX2 FGL2 GSAP GTF2I GTF2IRD1 GTF2IRD2 GTF2IRD2B HIP1 HSPB1 MAGI2 MDH2 NCF1 PHTF2 POM121C POMZP3 POR PTPN12 RCC1L RHBDD2 RSBN1L SPDYE12 SPDYE13 SPDYE14 SPDYE15 SPDYE16 SPDYE17 SPDYE18 SPDYE5 SRRM3 SSC4D STYXL1 TMEM120A TMEM60 TRIM73 UPK3B YWHAG ZP3

Column: 12015_2025_10896_MOESM2_ESM.pdf-163-GNAI1; 12015_2025_10896_MOESM2_ESM.pdf-612-ENSG00000127955
Genes (40): ABCB1 ABCB4 ADAM22 AKAP9 ANKIB1 CACNA2D1 CD36 CDK14 CFAP69 CLDN12 CROT CYP51A1 DBF4 DMTF1 ELAPOR2 FAM237B FZD1 GATAD1 GNAT3 GRM3 GTPBP10 HGF KRIT1 LRRD1 MTERF1 PCLO PTTG1IP2 RUNDC3B SEMA3A SEMA3C SEMA3D SEMA3E SLC25A40 SRI STEAP1 STEAP2 STEAP4 TEX47 TMEM243 ZNF804B

Column: 12015_2025_10896_MOESM2_ESM.pdf-164-ERVW-1; 12015_2025_10896_MOESM2_ESM.pdf-613-ENSG00000242950
Genes (43): ARPC1A ASB4 ASNS BAIAP2L1 BET1 BHLHA15 BRI3 CALCR CASD1 CDK6 COL1A2 DLX5 DLX6 DYNC1I1 FAM133B GNG11 GNGT1 HEPACAM2 KPNA7 LMTK2 NPTX2 OCM2 PDK4 PEG10 PEX1 PON1 PON2 PON3 PPP1R9A RBM48 SAMD9 SAMD9L SDHAF3 SEM1 SGCE SLC25A13 SMURF1 TAC1 TECPR1 TFPI2 TMEM130 TRRAP VPS50

Column: 12015_2025_10896_MOESM2_ESM.pdf-165-ARPC1B
Genes (42): AP4M1 ATP5MF AZGP1 BUD31 CNPY4 COPS6 CPSF4 CYP3A4 CYP3A43 CYP3A5 CYP3A7 GAL3ST4 GJC3 GPC2 LAMTOR4 MBLAC1 MCM7 MEPCE OR2AE1 PDAP1 PILRA PILRB PPP1R35 PTCD1 PVRIG SPACDR SPDYE3 STAG3 TAF6 TMEM225B TRAPPC14 TRIM4 ZBED8L ZCWPW1 ZKSCAN1 ZKSCAN5 ZNF3 ZNF394 ZNF655 ZNF789 ZSCAN21 ZSCAN25

Column: 12015_2025_10896_MOESM2_ESM.pdf-166-TSC22D4; 12015_2025_10896_MOESM2_ESM.pdf-615-ENSG00000166925
Genes (45): ACHE ACTL6B AGFG2 ALKBH4 AP1S1 CLDN15 COL26A1 CUX1 EPHB4 EPO FBXO24 FIS1 GIGYF1 GNB2 IFT22 LRCH4 LRWD1 MOGAT3 MOSPD3 MUC12 MUC17 MUC3A MYL10 NAT16 NYAP1 ORAI2 PCOLCE PLOD3 POLR2J POP7 PRKRIP1 RASA4B SAP25 SERPINE1 SH2B2 SLC12A9 SPDYE6 SRRT TFR2 TRIM56 TRIP6 UFSP1 VGF ZAN ZNHIT1

Column: 12015_2025_10896_MOESM2_ESM.pdf-167-UPK3BL2
Genes (38): ARMC10 ATXN7L1 BCAP29 CBLL1 CCDC71L CDHR3 COG5 DLD DNAJC2 DUS4L EFCAB10 FAM185A FBXL13 GPR22 HBP1 KMT2E LHFPL3 LRRC17 NAMPT NAPEPLD ORC5 PIK3CG PMPCB POLR2J2 PRKAR2B PSMC2 PUS7 RASA4 RELN RINT1 SLC26A3 SLC26A4 SLC26A5 SPDYE2 SPDYE2B SRPK2 SYPL1 UPK3BL1

Column: 12015_2025_10896_MOESM2_ESM.pdf-168-LAMB1
Genes (40): AASS ANKRD7 ASZ1 CAPZA2 CAV1 CAV2 CFTR CPED1 CTTNBP2 DNAJB9 DOCK4 FAM3C FEZF1 FOXP2 GPR85 IFRD1 IMMP2L ING3 KCND2 LAMB4 LRRN3 LSM8 LSMEM1 MDFIC MET NRCAM PNPLA8 PPP1R3A PTPRZ1 SAMTOR SMIM30 ST7 TES TFEC THAP5 TMEM168 TSPAN12 WNT16 WNT2 ZNF277

Column: 12015_2025_10896_MOESM2_ESM.pdf-169-CADPS2; 12015_2025_10896_MOESM2_ESM.pdf-618-ENSG00000081803
Genes (43): AHCYL2 ARF5 ASB15 ATP6V1F CALU CCDC136 FLNC FSCN3 GARIN1A GARIN1B GCC1 GPR37 GRM8 HILPDA HYAL4 IMPDH1 IQUB IRF5 KCP LEP LMOD2 LRRC4 METTL2B NDUFA5 OPN1SW PAX4 POT1 PRRT4 RBM28 RNF133 RNF148 SLC13A1 SMO SND1 SPAM1 SPMIP1 SSU72L6 TAS2R16 TMEM229A TNPO3 TSPAN33 WASL ZNF800

Column: 12015_2025_10896_MOESM2_ESM.pdf-170-STRIP2; 12015_2025_10896_MOESM2_ESM.pdf-619-ENSG00000128578
Genes (47): AGBL3 AKR1B1 AKR1B10 AKR1B15 AKR1D1 ATP6V0A4 BPGM CALD1 CEP41 CHCHD3 CHRM2 CNOT4 COPG2 CPA1 CPA2 CPA4 CPA5 CREB3L2 CYREN DGKI EXOC4 FAM180A KLF14 KLHDC10 LRGUK MEST MKLN1 MTPN NRF1 NUP205 PLXNA4 PODXL PTN SLC13A4 SLC35B4 SMKR1 SSMEM1 STMP1 STRA8 SVOPL TMEM140 TMEM209 TRIM24 TSGA13 UBE2H WDR91 ZC3HC1

Column: 12015_2025_10896_MOESM2_ESM.pdf-171-TMEM213; 12015_2025_10896_MOESM2_ESM.pdf-620-ENSG00000214128
Genes (37): ADCK2 AGK BRAF CLEC2L CLEC5A DENND11 DENND2A FMC1 FMC1-LUC7L2 HIPK2 IFT56 KDM7A KIAA1549 KLRG2 LUC7L2 MGAM MGAM2 MKRN1 MRPS33 NDUFB2 OR9A4 PARP12 PRSS37 PRSS58 RAB19 SLC37A3 SSBP1 TAS2R3 TAS2R38 TAS2R4 TAS2R5 TBXAS1 TMEM178B UBN2 WEE2 ZC3HAV1 ZC3HAV1L

Column: 12015_2025_10896_MOESM2_ESM.pdf-173-gene_ENSG000
Genes (35): ARHGEF35 CASP2 CLCN1 CTAGE15 CTAGE4 CTAGE6 EPHA1 EPHB6 FAM131B GSTK1 KEL OR10AC1 OR2A12 OR2A14 OR2A2 OR2A25 OR2A42 OR2A5 OR2F1 OR2F2 OR6B1 OR6V1 OR9A2 PIP SOFU1 TAS2R39 TAS2R40 TAS2R41 TAS2R60 TCAF1 TCAF2 TMEM139 TRPV5 TRPV6 ZYX

Column: 12015_2025_10896_MOESM2_ESM.pdf-174-OR2A7
Genes (42): ABCB8 ACTR3C AOC1 ARHGEF5 ASIC3 ATG9B ATP6V0E2 C7orf33 CNTNAP2 CTAGE8 CUL1 EZH2 GIMAP1 GIMAP2 GIMAP4 GIMAP5 GIMAP6 GIMAP7 GIMAP8 KCNH2 KRABD3 LRRC61 NOBOX NOS3 OR2A1 PDIA4 RARRES2 REPIN1 TMEM176A TMEM176B TPK1 ZNF212 ZNF282 ZNF398 ZNF425 ZNF467 ZNF746 ZNF775 ZNF777 ZNF783 ZNF786 ZNF862

Column: 12015_2025_10896_MOESM2_ESM.pdf-175-CDK5
Genes (43): ABCF2 ABCF2-H2BK1 ACTR3B AGAP3 ASB10 CHPF2 CNPY1 CRYGN DNAJB6 DPP6 DRC11L DYNC2I1 EN2 ESYT2 FASTK GALNT11 GALNTL5 GBX1 H2BK1 HTR5A INSIG1 KMT2C LMBR1 MNX1 NCAPG2 NOM1 NUB1 OR4F21 PAXIP1 PRKAG2 PTPRN2 RBM33 RHEB RNF32 SHH SLC4A2 SMARCD3 TMUB1 UBE3C VIPR2 WDR86 XRCC2 ZNF596

Column: 12015_2025_10896_MOESM2_ESM.pdf-176-FBXO25; 12015_2025_10896_MOESM2_ESM.pdf-625-ENSG00000147364
Genes (44): AGPAT5 ANGPT2 ARHGEF10 CLN8 CSMD1 DEFA1 DEFA1B DEFA3 DEFA4 DEFA5 DEFA6 DEFB1 DEFB103B DEFB104B DEFB105B DEFB106B DEFB107B DEFB109B DEFB4B DLGAP2 ERICH1 FAM90A13 FAM90A14 FAM90A15 FAM90A16 FAM90A17 FAM90A18 FAM90A20 FAM90A22 FAM90A23 FAM90A3 FAM90A5 FAM90A7 FAM90A8 KBTBD11 MCPH1 MYOM2 PRR23D1 SPAG11B TDRP USP17L1 USP17L4 XKR5 ZNF705G

Column: 12015_2025_10896_MOESM2_ESM.pdf-177-FAM90A19
Genes (43): BLK C8orf74 CLDN23 CTSB DEFB103A DEFB104A DEFB105A DEFB106A DEFB107A DEFB130B DEFB134 DEFB135 DEFB136 DEFB4A ERI1 FAM167A FAM90A10 FAM90A11 FAM90A12 FAM90A24 FAM90A9 FDFT1 GATA4 MFHAS1 MSRA MTMR9 NEIL2 PPP1R3B PRAG1 PRR23D2 PRSS51 PRSS55 RP1L1 SLC35G5 SOX7 SPAG11A TNKS USP17L3 USP17L7 USP17L8 XKR6 ZNF705B ZNF705D

Column: 12015_2025_10896_MOESM2_ESM.pdf-178-USP17L2; 12015_2025_10896_MOESM2_ESM.pdf-627-ENSG00000223443
Genes (39): ASAH1 ATP6V1B2 C8orf48 CNOT7 CSGALNACT1 DEFB130A DLC1 DMTN DOK2 FAM86B1 FAM86B2 FGF17 FGF20 FGL1 FHIP2B GFRA2 INTS10 LONRF1 LPL LZTS1 MICU3 MSR1 MTMR7 MTUS1 NAT1 NAT2 NPM2 PCM1 PDGFRL PSD3 SGCZ SH2D4A SLC18A1 SLC7A2 TRMT9B TUSC3 VPS37A XPO7 ZDHHC2

Column: 12015_2025_10896_MOESM2_ESM.pdf-179-NUDT18; 12015_2025_10896_MOESM2_ESM.pdf-628-ENSG00000275074
Genes (45): ADAM28 ADAM7 ADAMDEC1 BIN3 BMP1 BNIP3L C8orf58 CCAR2 CDCA2 CHMP7 DOCK5 DPYSL2 EBF2 EGR3 ENTPD4 GNRH1 HR HRURF KCTD9 LGI3 LOXL2 NEFL NEFM NKX2-6 NKX3-1 PDLIM2 PEBP4 PHYHIP PIWIL2 PNMA2 POLR3D PPP2R2A PPP3CC R3HCC1 REEP4 RHOBTB2 SFTPC SLC25A37 SLC39A14 SORBS3 STC1 TNFRSF10A TNFRSF10B TNFRSF10C TNFRSF10D

Column: 12015_2025_10896_MOESM2_ESM.pdf-180-ADRA1A
Genes (42): CCDC25 CHRNA2 CLU DCTN6 DUSP26 DUSP4 ELP3 EPHX2 ESCO2 EXTL3 FBXO16 FZD3 GSR GTF2E2 HMBOX1 INTS9 KIF13B LEPROTL1 MAK16 MBOAT4 NRG1 NUGGC PBK PNOC POFUT3 PPP2CB PTK2B PURG RBPMS RNF122 SARAF SCARA3 SCARA5 SMIM18 STMN4 TEX15 TRIM35 TTI2 UBXN8 UNC5D WRN ZNF395

Column: 12015_2025_10896_MOESM2_ESM.pdf-181-KCNU1; 12015_2025_10896_MOESM2_ESM.pdf-630-ENSG00000215262
Genes (45): ADAM18 ADAM2 ADAM32 ADAM9 ADGRA2 ADRB3 ANK1 AP3M2 ASH2L BAG4 BRF2 DDHD2 DKK4 EIF4EBP1 ERLIN2 FGFR1 GINS4 GOLGA7 GOT1L1 GPAT4 HTRA4 IDO1 IDO2 IKBKB KAT6A LETM2 LSM1 NKX6-3 NSD3 PLAT PLEKHA2 PLPBP PLPP5 POLB RAB11FIP1 SFRP1 SLC20A2 SMIM19 STAR TACC1 TCIM TM2D2 VDAC3 ZMAT4 ZNF703

Column: 12015_2025_10896_MOESM2_ESM.pdf-182-CHRNB3; 12015_2025_10896_MOESM2_ESM.pdf-631-ENSG00000147432
Genes (45): ALKAL1 ATP6V1H BPNT2 CEBPD CHCHD7 CHRNA6 CLXN CYP7A1 FAM110B FNTA HGSNAT HOOK3 LYN LYPLA1 MCM4 MOS MRPL15 NPBWR1 OPRK1 PCMTD1 PENK PLAG1 POMK POTEA PPDPFL PRKDC PXDNL RB1CC1 RGS20 RNF170 RP1 RPS20 SDR16C5 SNAI2 SNTG1 SOX17 SPIDR ST18 TCEA1 TGS1 THAP1 TMEM68 UBE2V2 UBXN2B XKR4

Column: 12015_2025_10896_MOESM2_ESM.pdf-183-SDCBP; 12015_2025_10896_MOESM2_ESM.pdf-632-ENSG00000137575
Genes (44): ADHFE1 ARFGEF1 ARMC1 ASPH BHLHE22 C8orf34 C8orf44-SGK3 CA8 CHD7 CLVS1 COPS5 CPA6 CRH CSPP1 CYP7B1 DNAJC5B EYA1 GGH LACTB2 MCMDC2 MSC MTFR1 MYBL1 NCOA2 NKAIN3 NSMAF PDE7A PPP1R42 PRDM14 PREX2 RAB2A RRS1 SGK3 SLCO5A1 SULF1 TCF24 TOX TRAM1 TRIM55 TTPA VCPIP1 VXN XKR9 YTHDF3

Column: 12015_2025_10896_MOESM2_ESM.pdf-184-TRPA1; 12015_2025_10896_MOESM2_ESM.pdf-633-ENSG00000104321
Genes (44): C8orf89 CA1 CA13 CHMP4C CRISPLD1 E2F5 ELOC FABP12 FABP4 FABP5 FABP9 GDAP1 HEY1 HNF4G IL7 IMPA1 JPH1 KCNB2 LRRCC1 LY96 MRPS28 PAG1 PEX2 PI15 PKIA PMP2 RALYL RBIS RDH10 RPL7 SBSPON SLC10A5 SNX16 STAU2 STMN2 TERF1 TMEM70 TPD52 UBE2W ZBTB10 ZC2HC1A ZFAND1 ZFHX4 ZNF704

Column: 12015_2025_10896_MOESM2_ESM.pdf-185-CA3; 12015_2025_10896_MOESM2_ESM.pdf-634-ENSG00000164879
Genes (46): ATP6V0D2 C8orf88 CA2 CALB1 CCNE2 CDH17 CFAP418 CIBAR1 CNBD1 CNGB3 CPNE3 DCAF4L2 DECR1 DPY19L4 ESRP1 FSBP GDF6 GEM INTS8 LRRC69 MMP16 MTERF3 NBN NDUFAF6 NECAB1 OSGIN2 OTUD6B PDP1 PIP4P2 PLEKHF2 PSKH2 PTDSS1 RAD54B RBM12B RIPK2 RMDN1 RUNX1T1 SLC26A7 SLC7A13 TMEM64 TMEM67 TP53INP1 TRIQK UQCRB VIRMA WWP1

Column: 12015_2025_10896_MOESM2_ESM.pdf-186-SDC2; 12015_2025_10896_MOESM2_ESM.pdf-635-ENSG00000169439
Genes (43): ANKRD46 ATP6V1C1 AZIN1 BAALC COX6C CPQ CTHRC1 DCAF13 DCSTAMP DPYS ERICH5 FBXO43 FZD6 GRHL2 KCNS2 KLF10 LAPTM4B LRP12 MATN2 MTDH NCALD NIPAL2 ODF1 OSR2 PABPC1 POLR2K POP1 RGS22 RIDA RIMS2 RNF19A RPL30 RRM2B SLC25A32 SNX31 SPAG1 STK3 TSPYL5 UBR5 VPS13B YWHAZ ZFPM2 ZNF706

Column: 12015_2025_10896_MOESM2_ESM.pdf-187-OXR1; 12015_2025_10896_MOESM2_ESM.pdf-636-ENSG00000164830
Genes (45): AARD ABRA ANGPT1 ATAD2 C8orf76 CCN3 COL14A1 COLEC10 CSMD3 DEPTOR DERL1 DSCC1 EBAG9 EIF3E EIF3H EMC2 ENPP2 ENY2 EXT1 HAS2 KCNV1 MAL2 MED30 MRPL13 MTBP NTAQ1 NUDCD1 PKHD1L1 RAD21 RSPO2 SACK1A SAMD12 SLC30A8 SNTB1 SYBU TAF2 TBC1D31 TMEM74 TNFRSF11B TRHR TRPS1 UTP23 ZHX1 ZHX1-C8orf76 ZHX2

Column: 12015_2025_10896_MOESM2_ESM.pdf-188-FBXO32; 12015_2025_10896_MOESM2_ESM.pdf-637-ENSG00000156804
Genes (42): ADCY8 AGO2 ANXA13 ASAP1 CCN4 CHRAC1 COL22A1 CYRIB DNAAF11 EFR3A FAM135B FAM91A1 FER1L6 GSDMC HHLA1 KCNK9 KCNQ3 KHDRBS3 KLHL38 LRATD2 MTSS1 MYC NDRG1 NDUFB9 NSMCE2 OC90 PHF20L1 POU5F1B RNF139 SLA SQLE ST3GAL1 TATDN1 TG TMEM65 TMEM71 TRAPPC9 TRIB1 TYW2 WASHC5 ZFAT ZNF572

Column: 12015_2025_10896_MOESM2_ESM.pdf-189-gene_ENSG000
Genes (42): ADGRB1 ARC C8orf90 CYP11B1 CYP11B2 DENND3 EEF1D GFUS GLI4 GML GPIHBP1 GPR20 GSDMD JRK LY6D LY6E LY6H LY6K LY6L LY6S LYNX1 LYPD2 MAFA MROH5 MROH6 NAPRT PSCA PTK2 PTP4A3 PYCR3 RHPN1 SLC45A4 SLURP1 SLURP2 THEM6 TIGD5 TOP1MT TSNARE1 ZC3H3 ZFP41 ZNF623 ZNF696

Column: 12015_2025_10896_MOESM2_ESM.pdf-190-ZNF707
Genes (44): ADCK5 BOP1 CATSPERQ CCDC166 CPSF1 CYC1 DGAT1 EPPK1 EXOSC4 FBXL6 FOXH1 GPAA1 GPT GRINA HGH1 HSF1 IQANK1 KIFC2 LRRC14 LRRC24 MAF1 MAPK15 MROH1 NRBP2 OPLAH PARP10 PLEC PPP1R16A PUF60 RECQL4 SACK1H SCRIB SCRT1 SCX SHARPIN SLC33A2 SLC39A4 SLC52A2 SPATC1 TMEM276 TONSL VPS28 WDR97 ZFTRAF1

Column: 12015_2025_10896_MOESM2_ESM.pdf-191-C8orf82; 12015_2025_10896_MOESM2_ESM.pdf-640-ENSG00000213563
Genes (47): AK3 ARHGAP39 BRD10 C8orf33 CD274 CDC37L1 COMMD5 DMRT1 DMRT2 DMRT3 DOCK8 ERMP1 FOXD4 GLDC GLIS3 IL33 INSL4 INSL6 JAK2 KANK1 KCNV2 MLANA PDCD1LG2 PLGRKT PLPP6 PUM3 RANBP6 RCL1 RFX3 RIC1 RLN1 RLN2 RPL8 SLC1A1 SMARCA2 SPATA6L TPD52L3 UHRF2 VLDLR WASHC1 ZNF16 ZNF250 ZNF251 ZNF34 ZNF517 ZNF7 ZNG1A

Column: 12015_2025_10896_MOESM2_ESM.pdf-192-KDM4C; 12015_2025_10896_MOESM2_ESM.pdf-641-ENSG00000107077
Genes (46): ACER2 ADAMTSL1 BNC2 CCDC171 CER1 CNTLN DENND4C DMAC1 FOCAD FREM1 HACD4 HAUS6 IFNA1 IFNA10 IFNA13 IFNA14 IFNA16 IFNA17 IFNA2 IFNA21 IFNA4 IFNA5 IFNA6 IFNA7 IFNA8 IFNB1 IFNE IFNW1 KLHL9 LURAP1L MLLT3 MPDZ MTAP NFIB PLIN2 PSIP1 PTPRD RPS6 RRAGA SAXO1 SH3GL2 SLC24A2 SNAPC3 TTC39B TYRP1 ZDHHC21

Column: 12015_2025_10896_MOESM2_ESM.pdf-193-CDKN2A; 12015_2025_10896_MOESM2_ESM.pdf-642-ENSG00000147889
Genes (44): ACO1 ANKRD18B APTX AQP3 AQP7 B4GALT1 BAG1 C9orf72 CAAP1 CDKN2B CHMP5 DCAF12 DMRTA1 DNAJA1 ELAVL2 EQTN FAM219A IFNK IFT74 IZUMO3 KIF24 LINGO2 LRRC19 MOB3B MYORG NDUFB6 NFX1 NOL6 NUDT2 PLAA PRSS3 RIGI SMU1 SPINK4 SPMIP6 TAF1L TEK TMEM215 TOPORS TUSC1 TZMP1 UBAP1 UBAP2 UBE2R2

Column: 12015_2025_10896_MOESM2_ESM.pdf-194-DNAI1
Genes (40): ARHGEF39 ARID3C ATOSB CA9 CCDC107 CCL19 CCL21 CCL27 CD72 CIMIP2B CNTFR CREB3 DCTN3 DNAJB5 ENHO FANCG GALT GBA2 HINT2 IL11RA MSMP NPR2 PHF24 PIGO RGP1 RPP25L RUSC2 SIGMAR1 SIT1 SPAG8 SPATA31F1 SPATA31F3 SPATA31G1 STOML2 TESK1 TLN1 TMEM8B TPM2 UNC13B VCP

Column: 12015_2025_10896_MOESM2_ESM.pdf-195-FAM221B; 12015_2025_10896_MOESM2_ESM.pdf-644-ENSG00000204930
Genes (40): ALDH1B1 ANKRD18A CCIN CLTA CNTNAP3 CNTNAP3B CNTNAP3C DCAF10 EXOSC3 FAM240B FBXO10 FOXD4L4 FOXD4L5 FOXD4L6 FRMPD1 GLIPR2 GNE GRHPR HRCT1 IGFBPL1 MELK OR13J1 OR2S2 PAX5 POLR1E RECK RNF38 SHB SLC25A51 SPAAR SPATA31A1 SPATA31A5 SPATA31A6 SPATA31A7 TOMM5 TRMT10B ZBTB5 ZCCHC7 ZNG1E ZNG1F

Column: 12015_2025_10896_MOESM2_ESM.pdf-196-ZNF658; 12015_2025_10896_MOESM2_ESM.pdf-645-ENSG00000274349
Genes (45): ABHD17B ALDH1A1 ANKRD20A1 ANXA1 APBA1 C9orf40 C9orf57 C9orf85 CARNMT1 CEMIP2 CEP78 CFAP95 ENTREP1 FOXB2 FOXD4L3 FXN GCNT1 GDA GNA14 GNAQ KLF9 MAMDC2 NMRK1 OSTF1 PABIR1 PCSK5 PGM5 PIP5K1B PRKACG PRUNE2 PSAT1 PTAR1 RFK RORB SMC5 SPATA31A3 TJP2 TLE4 TMC1 TMEM252 TRPM3 TRPM6 VPS13A ZFAND5 ZNG1C

Column: 12015_2025_10896_MOESM2_ESM.pdf-197-gene_ENSG000
Genes (43): AGTPBP1 AUH C9orf153 CDK20 CKS2 CTSL DAPK1 DIRAS2 FRMD3 GADD45G GAS1 GKAP1 GOLM1 HNRNPK IARS1 IDNK ISCA1 KIF27 NAA35 NFIL3 NTRK2 NXNL2 QNG1 RASEF RMI1 ROR2 S1PR3 SECISBP2 SEMA4D SHC3 SLC28A3 SPATA31C1 SPATA31C2 SPATA31D1 SPATA31D3 SPATA31D4 SPATA31E1 SPIN1 SPTLC1 SYK TLE1 TUT7 UBQLN1

Column: 12015_2025_10896_MOESM2_ESM.pdf-198-NOL8; 12015_2025_10896_MOESM2_ESM.pdf-647-ENSG00000198000
Genes (46): AOPEP ASPN BARX1 BICD2 CARD19 CCDC180 CDC14B CENPP CTSV ECM2 ERCC6L2 FAM120A FAM120AOS FANCC FBP1 FBP2 FGD3 FOXE1 HABP4 HEMGN HSD17B3 IPPK NCBP1 NINJ1 NUTM2F NUTM2G OGN OMD PHF2 PRXL2C PTCH1 PTPDC1 SLC35D2 SLC71A2 SUSD3 TDRD7 TMOD1 TRMO TSTD2 WNK2 XPA ZNF169 ZNF367 ZNF484 ZNF510 ZNF782

Column: 12015_2025_10896_MOESM2_ESM.pdf-199-ANP32B; 12015_2025_10896_MOESM2_ESM.pdf-648-ENSG00000136938
Genes (45): ABCA1 ALDOB ALG2 ANKS6 BAAT CAVIN4 COL15A1 CORO2A CYLC2 ERP44 FKTN FSD1L GABBR2 GALNT12 GRIN3A INVS MRPL50 MSANTD3 NANS NIPSNAP3A NIPSNAP3B NR4A3 OR13C2 OR13C3 OR13C4 OR13C5 OR13C8 OR13C9 OR13D1 OR13F1 PGAP4 PLPPR1 PPP3R2 RNF20 SEC61B SLC44A1 SMC2 STX17 TAL2 TBC1D2 TEX10 TGFBR1 TMEFF1 TRIM14 ZNF189

Column: 12015_2025_10896_MOESM2_ESM.pdf-200-TMEM38B
Genes (46): ABITRAM ACTL7A ACTL7B ALAD BSPRY C9orf152 CDC26 CTNNAL1 DNAJC25 ECPAS ELP1 EPB41L4B FKBP15 FRRS1L GNG10 HDHD3 HSDL2 INIP KIAA1958 KLF4 LPAR1 MUSK OR2K2 PALM2AKAP2 PRPF4 PTBP3 PTGR1 PTPN3 RAD23B RNF183 SHOC1 SLC31A1 SLC31A2 SLC46A2 SNX30 SUSD1 SVEP1 TMEM245 TXN TXNDC8 UGCG WDR31 ZFP37 ZNF462 ZNF483 ZNF883

Column: 12015_2025_10896_MOESM2_ESM.pdf-201-POLE3; 12015_2025_10896_MOESM2_ESM.pdf-650-ENSG00000148229
Genes (45): AKNA AMBP ASTN2 ATP6V1G1 B3GALT9 BRINP1 C5 C9orf43 CDK5RAP2 CNTRL COL27A1 DAB2IP FBXW2 GGTA1 GSN KIF12 LHX6 MEGF9 MORN5 MRRF NDUFA8 OR1J1 OR1J2 ORM1 ORM2 PAPPA PHF19 PSMD5 PTGS1 RAB14 RBM18 RGS3 STOM TEX48 TEX53 TLR4 TMEM268 TNC TNFSF15 TNFSF8 TRAF1 TRIM32 TTLL11 WHRN ZNF618

Column: 12015_2025_10896_MOESM2_ESM.pdf-202-OR1J4; 12015_2025_10896_MOESM2_ESM.pdf-651-ENSG00000239590
Genes (46): ADGRD2 ANGPTL2 ARPC5L CRB2 DENND1A GAPVD1 GARNL3 GOLGA1 GPR21 HSPA5 LHX2 LMX1B MAPKAP1 MVB12B NEK6 NR5A1 NR6A1 OLFML2A OR1B1 OR1K1 OR1L1 OR1L3 OR1L4 OR1L6 OR1L8 OR1N1 OR1N2 OR1Q1 OR5C1 PBX3 PDCL PPP6C PSMB7 RABEPK RABGAP1 RALGPS1 RC3H2 RPL35 SCAI SLC2A8 STRBP WDR38 ZBTB26 ZBTB34 ZBTB43 ZBTB6

Column: 12015_2025_10896_MOESM2_ESM.pdf-203-ZNF79
Genes (44): AK1 BBLN CDK9 CERCAM CFAP157 CIZ1 COQ4 DNM1 DPM2 DYNC2I2 EEIG1 ENDOG ENG FPGS GLE1 GOLGA2 LCN2 LRRC8A LRSAM1 NAIF1 NIBAN2 ODF2 PIP5KL1 PKN3 PTGES2 PTRH1 RPL12 SET SH2D3C SLC25A25 SLC27A4 SPOUT1 SPTAN1 ST6GALNAC4 ST6GALNAC6 STXBP1 SWI5 TBC1D13 TOR2A TRUB2 TTC16 URM1 ZDHHC12 ZER1

Column: 12015_2025_10896_MOESM2_ESM.pdf-204-PHYHD1
Genes (42): ABL1 AIF1L ASB6 ASS1 C9orf50 C9orf78 CRAT DOLK DOLPP1 EXOSC2 FAM78A FIBCD1 FNBP1 FUBP3 GPR107 HMCN2 IER5L LAMC3 MED27 MIGA2 NCS1 NTMT1 NTNG2 NUP188 NUP214 PLPP7 POMT1 PRDM12 PRRC2B PRRT1B PRRX2 PTGES PTPA QRFP RAPGEF1 SETX SH3GLB2 TOR1A TOR1B TTF1 UCK1 USP20

Column: 12015_2025_10896_MOESM2_ESM.pdf-205-CFAP77; 12015_2025_10896_MOESM2_ESM.pdf-654-ENSG00000188523
Genes (44): ABO ADAMTS13 ADAMTSL2 AK8 BARHL1 BRD3 BRD3OS CACFD1 CEL COL5A1 DBH DDX31 FAM163B FCN1 FCN2 GBGT1 GFI1B GTF3C4 GTF3C5 LCN1 MED22 MRPS2 MYMK OBP2A OBP2B OLFM1 PAEP PIERCE1 PPP1R26 RALGDS REXO4 RPL7A RXRA SARDH SLC2A6 SPACA9 STKLD1 SURF1 SURF2 SURF4 SURF6 TSC1 VAV2 WDR5

Column: 12015_2025_10896_MOESM2_ESM.pdf-206-gene_ENSG000
Genes (42): AGPAT2 AJM1 C8G CAMSAP1 CARD9 CCDC183 CCDC187 CLIC3 DIPK1B DNLZ EDF1 EGFL7 ENTR1 FBXW5 GLT6D1 GPSM1 INPP5E KCNT1 LCN10 LCN12 LCN15 LCN6 LCN8 LCN9 LCNL1 LHX3 MAMDC4 NACC2 NOTCH1 PAXX PHPT1 PMPCA PTGDS QSOX2 RABL6 SEC16A SNAPC4 SOHLH1 TMEM141 TMEM250 TRAF2 UBAC1

Column: 12015_2025_10896_MOESM2_ESM.pdf-207-ABCA2
Genes (44): ANAPC2 ARRDC1 CACNA1B CIMIP2A CYSRT1 DIP2C DPH7 DPP7 EHMT1 ENTPD2 ENTPD8 EXD3 FUT7 GRIN1 GTPBP4 IDI1 IDI2 LARP4B LRRC26 MAN1B1 MRPL41 NDOR1 NELFB NOXA1 NPDC1 NRARP NSMF PNPLA7 RNF208 RNF224 SAPCD2 SLC34A3 SSNA1 STPG3 TMEM203 TMEM210 TOR4A TPRN TUBB4B TUBB8 UAP1L1 WDR37 ZMYND11 ZMYND19

Column: 12015_2025_10896_MOESM2_ESM.pdf-208-ADARB2; 12015_2025_10896_MOESM2_ESM.pdf-657-ENSG00000185736
Genes (43): AKR1C1 AKR1C2 AKR1C3 AKR1C4 AKR1C8 AKR1E2 ANKRD16 ASB13 ATP5F1C CALML3 CALML5 CAMK1D CCDC3 CDC123 CELF2 DHTKD1 ECHDC3 FBH1 GATA3 GDI2 IL15RA IL2RA ITIH2 ITIH5 KIN KLF6 NET1 NUDT5 OPTN PFKFB3 PFKP PITRM1 PRKCQ PROSER2 RBM17 SEC61A2 SFMBT2 TAF3 TASOR2 TUBAL3 UCN3 UPF2 USP6NL
